Gene lists read by software from the paper's tables and supplementary files (Rummagene). Names were converted to human gene symbols, whatever the organism studied; row order is not kept.

Genes (8): METTL14, ALKBH5, METTL16, YTHDF1, WTAP, IGF2BP1, FTO, METTL3
Column: 40001_2025_Article_2353.nxml-Table_1-m6A_regulators; 40001_2025_Article_2353.nxml-Table_2-m6A_regulators

Paper: PMC11823136
